Source: Rummagene, which extracts columns of genes from supplementary tables. Genes are given as human symbols even where the study used another organism, and not in the table's order.

Genes (8): EPHA5, KRAS, TP53, PREX2, EPHA3, EGFR, SMARCA4, SPTA1
Column: Table_1.docx-0-Unnamed_0
Caption: cohorts in EGFR-, KRAS-, and TP53-mutant patients were almost completely different, as shown in **Supplementary Table 1**  Click here for additional data file

Genes (10): GLI2, FAT3, LRP1B, KRAS, TP53, RB1, KMT2D, KMT2C, EPHA3, LRP2
Column: Table_1.docx-0-SPLC
Caption: cohorts in EGFR-, KRAS-, and TP53-mutant patients were almost completely different, as shown in **Supplementary Table 1**  Click here for additional data file

Genes (12): LRP1, KRAS, FAT3, GLI3, TP53, CDKN2A, PRKDC, EPHA5, ATRX, LRP1B, ADGRA2, LRP2
Column: Table_1.docx-0-MPLC
Caption: cohorts in EGFR-, KRAS-, and TP53-mutant patients were almost completely different, as shown in **Supplementary Table 1**  Click here for additional data file

Paper: PMC9755731
